Paper: PMC9391269
Source: Rummagene, which extracts columns of genes from supplementary tables. Genes are given as human symbols even where the study used another organism, and not in the table's order.

Column: v1.xml-Table_3-Gene_protein_name
Genes (8): ACVR1C ERBB2 FGFR2 GDF15 LRRC15 MYBL2 TFAP2B TGFB2
